Gene lists read by software from the paper's tables and supplementary files (Rummagene). Names were converted to human gene symbols, whatever the organism studied; row order is not kept.

Genes (7): PRRX1 PLEC KCNN3 NEURL1 PITX2 ZFHX3 MYH6
Column: v1.xml-Table_1-Closest_genes

Genes (23): HCN4 CAND2 AOPEP KCNJ5 KCND3 CUX2 SCN10A PPFIA4 SOX5 KLHL3 CAV1 KCNN2 TTN NKX2-5 TBX5 GJA1 ASAH1 SH3PXD2A SCN5A ANXA4 HAND2 SYNE2 CEP68
Column: v1.xml-Table_2-Closest_genes

Paper: PMC5704994
